Paper: PMC4424599
Source: Rummagene, which extracts columns of genes from supplementary tables. Genes are given as human symbols even where the study used another organism, and not in the table's order.

Column: v1.xml-Table_1-MMP_TIMP
Genes (8): MMP10, MMP12, MMP13, MMP2, MMP8, MMP9, TIMP1, TIMP3
